Source: Rummagene, which extracts columns of genes from supplementary tables. Genes are given as human symbols even where the study used another organism, and not in the table's order.

Genes (233): CREBZF, BMPER, OLFML2B, KATNAL1, CTNNA2, PAIP2, GRK3, PACS2, ECHDC1, IGF2BP2, CERS2, PTK7, ASAP1, MSI2, CDS2, KIDINS220, HP1BP3, PWP1, BBS1, CACNA1H, GNG7, DLX5, CERT1, PIP5K1C, CLIP4, GALNT9, NFATC1, FGF10, RABGAP1L, EPHB3, CDK6, LPIN1, CLDN7, CHRNB1, DLGAP2, CYB5R4, HLA-DPB1, KCNB2, PTK2, BRSK2, LRRC56, APC2, PRKG1, ABLIM2, GFPT2, FAM20C, HIVEP2, ADAR, CLMN, KCNH4, CFL2, NPLOC4, OSM, UNC79, GPATCH2, LARP4B, PRUNE2, ADGRD1, KCTD17, ADAP1, ANKS1A, PHLPP2, CILP2, ANKRD11, METTL15, DUSP6, MYH9, MAGI1, MAD1L1, COL11A2, RARB, PRPH2, PEBP4, MYH11, ANXA11, ELL2, DST, CUL7, MALL, COTL1, AXIN1, IGSF8, HNRNPL, PPM1K, MAST1, HDAC7, DPYSL2, BROX, GLT1D1, JOSD2, GPATCH3, KCNQ1, ATP2B2, PTDSS2, CSGALNACT1, CNTN5, CLEC16A, KDM4B, ATM, ESRRG, PFKP, LHFPL2, IDO2, GOLGA3, GUCA1B, FGF1, PSMB8, NISCH, RAP1GDS1, MED8, PTGER1, DGKH, HAGH, HECW1, GSE1, PLPP1, EXT1, GCNT2, PGLYRP2, MCC, ATXN1, FAM78B, PRKN, ATF6, HLTF, MCTP1, MPDZ, ESR1, PCSK6, GALNT14, BCAP29, PATJ, OPCML, DIP2C, OCA2, CDYL, PLEKHA6, HIVEP1, FMO1, MACROD1, ABCG2, FARSB, NEIL3, ANO1, KIAA1217, EDEM1, MOB3A, MRPS16, GP6, BLZF1, GTF2H1, POLR1C, PDZD2, PRPF40B, KIF5C, LMNB1, PXDNL, IL7, EFR3A, PRDM11, PNLDC1, MSC, DYM, ANKRD22, DEDD2, FRMD5, NXPE3, CPA5, EXOC4, FBXL16, CHN2, GLIS3, PPP2R5C, NTM, OLFM1, KIF15, JARID2, KCNQ2, ATP13A3, ADARB2, PRDM2, NDRG1, PTGIR, AHRR, CEP57, PTPRN2, PKD1L2, ALG10B, AQP11, CROCC, AFF1, MAGI2, ARHGEF25, PISD, ADCK2, PRCC, PPFIBP1, ARHGEF10, AGRN, ENOX1, LEO1, GLYATL1, NRXN3, LRP6, DHX16, PTPN9, NEO1, MYO9B, KNDC1, KCNMA1, ALPK1, COL16A1, CCDC134, CAV3, NUDT16L1, AP2A2, GRK5, RAPH1, FARP1, OR4A16, ADPRHL1, ARID5B, INPP5A, MCF2L, PRDM16, ENPP1, ATP8B4, GRM5, POU6F2, LEUTX, KIF16B, GAP43, CDKAL1
Column: Table_6.xls-pantherGeneList_txt-GENE_SYMBOL
Caption: 258 genes were differentially methylated both whole blood and VAT ( Figure 2C ; **Table S6**)  List of genes differentially methylated both in whole blood and visceral adipose tissue  Click here for additional data file

Genes (12): ATXN1, ENPP1, BBS1, MAD1L1, MYO9B, NDRG1, CAV3, MCC, MYH11, OPCML, ESR1, GCNT2
Column: Table_7.xls-OMIM_disease_database-Genes
Caption: whole blood and VAT were involved in glycerophospholipid metabolism and cell adhesion molecules, respectively (**Table S7**)  Pathway analysis  Click here for additional data file

Genes (90): COL16A1, CERS2, SPATA13, ROPN1L, ZNF133, ZNF627, AXIN1, COL11A2, CCDC134, ZNF516, C9orf152, POLR1C, ATP2B2, LPIN1, PISD, UNC79, PTK7, CACNA1H, SLC35G1, PCSK6, RERE, CDS2, CYB5R4, GPATCH3, CLDN7, YJEFN3, SND1, SMIM5, HP1BP3, FMO1, METTL15, RPS27L, MACROD1, GCNT2, HNRNPL, GRK5, MRPS16, TSLIG1, JOSD2, BRSK2, LMNB1, PRPH2, PRRC2A, POU6F2, YWHAZ, RIMBP2, PPM1K, AQP11, IGF2BP2, GNG7, SEZ6, GAP43, CFL2, LEUTX, WNT3, FAM78B, CHRNB1, DIP2C, TRIM31, CFAP77, CREBZF, TET1, C8orf74, CNTN5, PDZD2, ALPK1, BMPER, KIF16B, WWOX, SDK1, PTGER1, RPH3A, EXT1, SPOCK1, CAV3, GOLGA3, DUSP6, PATJ, FAM20C, NFATC1, DPYSL2, MCC, ATF6, SLC38A4, HDAC7, FRMD5, PRUNE2, NUDT16L1, HLA-DPB1, RHBDD2
Column: Table_5.xlsx-Up_hypermethilated-Both
Caption: blood and VAT from those that were only significant in whole blood or VAT (**Table S5**)  Genes differentially hypomethylated and hypermethylated in both whole blood and visceral adipose tissue  Click here for additional data file

Genes (1135): STAT5B, ATXN1, CCNI2, ARMC10, NPSR1, ARMC6, KCTD1, SRP14, CYP27A1, RNASET2, GRK6, FBXO7, VGLL4, GUCA1B, OVOL1, DDN, SEC14L5, RBM25, NUBP1, ADGRB3, LGR6, KCNC3, RBFOX1, IER5L, INPP4B, CACNA2D4, RUFY1, ELAVL2, MIMS2, DCAF12, SARDH, RFXAP, NDUFAB1, GRAMD2B, RRP1, NIM1K, MALL, BMAL1, F2RL1, MEIS3, ADCK2, NEO1, WDHD1, BRWD1, CCNC, KCNQ2, EMB, NANOS3, FRAS1, IL6ST, C3orf18, C19orf44, EXOG, LOC728743, IL1A, DNAI3, ZNF48, ZNF552, APPL1, PCDHGA1, SORBS1, MDH1, ESPN, SOX7, SYNDIG1, SLC43A2, CMTM6, TMEM204, DHRS1, TMEM123, PRIM2, VEGFB, MAJIN, TAF4, ADAMTS20, PTOV1, RPTOR, EEF2KMT, SPON1, CLCA2, GNAL, HPR, RCOR2, ASIC1, CMPK2, ZBTB9, RASA3, IL4R, PTPN3, MTMR9, RNPEP, TUBB, PEX10, ANKRD33, SEC23A, XYLT2, SLC25A17, WNT6, CCND3, ACSF3, CYP39A1, SPATS2L, F3, ADARB2, KCNJ8, MEF2C, KATNAL1, KCNQ3, KCNAB1, DEPTOR, PRKCA, ABLIM2, NR5A2, WDR4, MTCL3, VCP, LUC7L3, CHFR, SELENOK, USP46, ZBTB38, DBT, TBC1D8, PDE1B, SLC25A29, VWA3A, DCLK3, CCNJ, IRF2BP2, TTLL10, PPL, COL5A3, PPIL6, SLX4, CPNE5, ARNT, MEIG1, ABCC4, PCDHGA8, ABCB9, CYRIA, ZC3HAV1, GSE1, MKRN2, PCDHA10, RFX1, OPTN, FEV, HSPA12A, OPA1, ZNF621, TM2D2, ARPC5, NET1, EXOSC6, KIAA1217, ADAP1, HDHD3, CSGALNACT1, DNAJB14, TIMM8B, TIFA, NAA16, COX5B, LTBP1, TBL2, SSC5D, GOLIM4, EHD4, LPCAT4, OXSM, ZNF774, MCF2L, ANGPTL6, ARHGEF10, HDAC7, ASAP1, TMOD3, IL17REL, OTUD3, ACOT7, PGGHG, PRDM11, C5orf34, VAV2, RAD51, ZNF230, TEAD4, SPMAP2L, DGCR6, ABR, SLC12A7, GNAI2, MYO9B, SIGIRR, WASF2, LRFN3, SHISA7, ANKRD36C, PANX1, UCHL1, ZEB2, SYNGAP1, FOXL1, UBE2D2, DLEU7, IRAK2, NDUFC1, LRCH3, SLC35B4, COL4A1, MAFA, STKLD1, TRH, KIDINS220, TENM4, OLFM1, UROC1, GALNT6, AP2S1, ADAR, KDM3A, RARA, MPPED1, SRP68, FZD7, SPATA18, VEPH1, MLIP, THEMIS2, CFAP52, STAG3, JPH3, CCDC40, ADAMTS14, SLC60A2, L3MBTL2, ADIPOR2, ESD, MGAT4C, DDA1, HMGCLL1, TUBB3, SARNP, GRIP1, NDFIP1, GRM8, RANBP3, SNX18, IL7, CTNND2, DDX6, RFESD, GRIA1, BBS1, NDRG2, GCHFR, FITM1, DUXA, APC2, EHBP1L1, HTT, P2RX5, HBS1L, LNPK, ING2, NUP42, NREP, KALRN, SRPRB, TACR3, ADARB1, ACSS3, GNA12, ADAMTS19, CILP2, PARD3, MYH9, LYPLA2, NDRG1, KLC4, SORCS2, P3H4, MYOCD, RAB30, PLEKHA6, TAGLN2, NOD2, VGF, KCNN2, CHST6, INTS10, STRADB, ADGRA1, RGS12, YPEL3, TRAP1, SYNE2, NT5C2, MAST4, SYT12, ADGRV1, UBE2N, CEBPD, RASD2, RELL1, H3C12, PTCHD4, TBCD, R3HDM2, ALDH1A3, TCF4, RARB, DNASE2, ONECUT3, DKK3, CNTN4, NWD2, TMEM132C, ACOX3, STC2, BAIAP2L1, TBC1D16, CDKN1A, PUM2, CDHR1, ZNF501, ATP13A5, MOB3A, E2F5, ATP6V1B2, PRSS16, MCTP2, PLEC, GPX7, MCF2L2, FAM25G, NEIL3, RCOR1, EZH1, DNER, PPP4R3A, METAP2, RNF25, HECTD4, DLGAP4, SUPT7L, SHANK2, MAP4K4, EDEM1, ARHGAP11B, GNE, SLC7A6, HELLS, CGAS, MAP3K4, SRMS, AP1S3, MKRN1, CCDC57, LRMDA, TBC1D5, CCER2, HOOK3, TRERF1, TPP2, CASTOR1, CNR1, DPH7, GAP43, KCNK12, TBC1D10A, RAP2A, MIGA2, PACRG, TSHZ2, TSLIG3A, AP3S2, VGLL3, HES6, STK3, POLR1D, BAZ2B, PAX5, EYA4, PDE4DIP, GLIS3, ESR1, KIRREL3, NBPF8, SUN2, SAMD3, KRT85, BCAP29, SV2C, ABLIM1, CERK, ABCA5, EFR3A, APBB2, FAM171B, ARHGAP42, BASP1, LZTS2, KIFC1, FANK1, PEX5, TENT4A, IL17RC, ECE1, H1-10, TMEM65, MYDGF, EZR, CELA3B, VCPIP1, OSBPL8, DNAJC28, CDS1, CDV3, PHF21B, MOSMO, IKZF1, DLGAP2, JAK2, AFF1, PEDS1-UBE2V1, COL19A1, COL5A1, SLCO4A1, RAB11FIP1, AOPEP, SATB2, MICOS10, CD3E, SPMIP8, CTNNA2, ZNF521, CCNYL1, WSCD2, RNF130, ZNF579, PAG1, CASZ1, ZNF623, C14orf132, FAR2, GNAS, PLPP4, ARFIP1, ARMH3, SHISA6, LACTB, MRPL23, MAP4K1, LRRC41, PTGIR, SCNN1A, CEP83, HCRTR2, MSC, PPFIBP1, GALNT14, EPHB3, GRAMD2A, SYT2, NR2C2AP, TIAM2, JUN, GLRX, SPRED2, AKAP12, BSDC1, ZFR, ZBTB12, USP21, ERCC4, NUMB, NPLOC4, OR1J4, CCT7, RBM5, KCNIP2, PARD3B, LSAMP, PRRT3, PAX7, LCT, ZNF417, CINP, KIAA0513, DGKQ, MYO15A, TRAK1, STK16, KLK11, ANO1, SEC31B, CNIH3, KANSL3, TAMM41, HDLBP, MPRIP, C7orf33, SCN3B, NSD3, BTBD3, PPWD1, TMEM79, UTRN, TWIST1, CSRNP1, GSG1L, WNT10A, GABARAPL2, SMARCAD1, ZNF384, PFN1, SPOCK2, VIM, CELF4, PSMD8, DNAJC19, BAIAP2, ARID4B, BICDL1, MCTP1, ENOX1, H2AC13, RPA3, IGF2R, KLF13, SLC22A23, AFF3, CYP26C1, ESRRG, TMC8, GFPT2, FBXW7, POLR1B, LIN54, RADIL, TEKT2, YPEL2, TACC2, SSR3, ATP6V0A1, UQCR11, SPATA24, CCND1, UGP2, MYT1, MUC5B, HSPB6, PLXND1, HPX, HPCA, ZNF423, POLR1A, CDK6, CFAP20, SLC38A2, SERPINA3, CIZ1, NAPA, CDR2, BARD1, GSAP, PROSER2, SKAP1, PDE1C, NNT, KCTD17, TECPR1, OLFML2B, TEKT3, GPATCH2, RNF17, ALPP, AGTRAP, KAT5, SCCPDH, PIK3R2, RASSF7, WFDC10A, NCOA2, PLCXD3, KRTAP10-10, TXNDC15, INPP5A, SMC5, PDILT, PRLHR, NXF1, RPS21, ADGRD1, FAM184B, CADPS2, MAML3, GMEB2, ETV6, ZHX2, FZD5, DAW1, ZNF155, MBD3, L3HYPDH, ATL3, PLCL1, KHDRBS1, FAM107B, ZNF283, ZNF281, DRC10, SPMAP1, SHQ1, SRSF3, RFFL, TRIM5, GAL3ST4, CNP, TSPEAR, PTS, ARHGEF7, P2RX2, CLPSL1, CLDN10, MAPKAPK5, DGKH, EIF4A3, MRPL49, PIK3AP1, GKAP1, WNT7B, DRD3, ZWILCH, CDA, SPRR3, USH1C, PSMC3IP, HACE1, MRPS6, GART, RNF220, SLC4A8, DPYSL5, MERTK, DYNC1H1, DST, GABRB3, CCDC85C, OR51B5, BTBD2, SGTA, XRCC5, SAMD10, CFL2, KLHL6, SGK1, PLIN1, FOXO1, RELCH, PTAFR, AGRN, ILF3, IRF9, ZBTB21, DEDD2, GRM5, MARK3, PHACTR1, CCDC33, LRRC56, ENPP1, MAD2L1BP, CTTNBP2, ARFGAP1, CNRIP1, KRTAP5-3, COL22A1, TF, UTP14C, GTF2E2, CACNA2D1, NPAS1, IFT20, NARS2, CEP57, JARID2, CSF3R, IWS1, HSPA2, ANKRD30B, HLTF, EYA2, SUMO3, SNRPF, MRPS35, PRDM16, CNNM2, HLA-B, CIMIP6, CCN4, FZD8, PRPF40B, MICAL2, RPS6KA2, RPN2, PTPRN2, FAHD2B, CMTM7, MESP1, TOMM20L, CCNJL, HSD17B14, RPH3A, LTBP4, IARS1, PAPPA2, ISL2, SYNGR3, BTBD6, TBR1, ARHGEF25, NGFR, PGP, ANGPTL2, TMC2, NXPE3, ADM5, NLRC5, TMEM63C, MAP1B, ST8SIA5, CEP164, TCEA1, CBLB, NUTM2G, CSF3, CD247, CIMAP3, ERCC2, PFKP, TSHZ3, OR2C1, RAB23, AMZ1, DLX5, FREM3, TRABD, PCDHGA4, ANXA6, APLNR, TMEM240, TAF4B, MCC, MTSS1, SACS, PARP15, ST6GALNAC2, THADA, ACTR3, ZNF560, FMNL1, CLEC16A, MYLK3, VPS26C, FILIP1L, RBM8A, KLHDC4, ARF5, KLHDC9, LMBRD1, LATS2, PLCB4, PARP1, CDYL, OCA2, ARHGEF3, SPNS1, UNC79, KDM4A, MIER1, LEAP2, POGLUT1, NDUFA10, PRKN, POMT1, SCN5A, NKAPD1, MSTO1, E2F6, ASIC2, NRXN3, STK38L, STX11, GTPBP4, XKR5, CLMN, CDC20B, RAB33B, BCAM, RFTN2, STX12, ELAC2, BCL2L10, TP63, AMOTL1, GMPR2, PLCH2, OR2L13, SND1, C3orf52, VPS26B, TJP2, ITGA6, LPGAT1, ARHGAP9, PPP4R3B, STX3, HOOK2, GARRE1, USF3, RABGAP1L, LYSMD2, EGLN1, RUNX1, HNRNPU, TNXB, ANKRD16, APBB1IP, GNAT3, RERG, TPM1, CABYR, IL18BP, UPK2, SPOCK3, HHATL, PDE9A, BLZF1, SNX31, NUDT3, THAP5, IFITM3, JMY, DARS1, SGIP1, NPHS2, UNC5CL, CPA5, C1orf94, PIP5K1C, ARHGAP40, NFIA, PACC1, AKNAD1, GNAQ, NEK10, SLC6A12, CFAP20DC, EGR2, ARL6IP4, STAT3, FNDC4, ITIH5, SSPN, IP6K2, KCTD7, TSNARE1, TRIM37, GABBR1, SZRD1, TUSC2, DYNC1I1, GCNT1, SUPT4H1, ASTN2, H2AC17, KLK1, TRPM3, NDNF, CLIP4, HACD3, ZNF777, TOP3B, HAPSTR1, NPR3, TOP3A, ALKBH7, ZHX3, SYT3, DALRD3, TACR1, TLCD4, NBR1, SMURF1, IKZF3, VWCE, LRRC8E, SRRM1, KNDC1, TXNL4B, EVA1B, GPN3, ZNF69, PCLO, MIDEAS, CPLX2, KLHDC7A, SETD5, CARD14, BECN1, FAM171A2, MEIS2, TBC1D20, ICAM4, GEM, USO1, MYO6, DNMT3A, RMDN3, POM121L12, BNIP1, DSP, SLX9, BCL9, CIMIP1, ANKRD18B, CCN1, PEBP4, SNX17, AP4E1, KCNQ1, PAPSS2, CRMP1, MRPL20, PSMB8, PLBD2, THAP12, BANP, RAB37, HMG20A, DUSP15, SYTL3, NIBAN2, NAT16, CLCN2, ZNF7, AGBL4, CHST13, GAD2, PTPRT, FXYD6, TLR9, MAST1, TMEM167B, HEPACAM, ANKLE2, FARP2, SLC29A1, ZNF688, ITPRIPL2, MED12L, RNF182, PTH1R, COL11A1, NPHP1, SSBP3, UBXN11, EPB41L4A, TMTC4, AIDA, DAB2IP, OSM, TRPS1, MEGF8, NCR2, ACBD4, MCM3AP, OSR1, RLN2, ANP32E, WDTC1, SRCIN1, DUSP1, CORO7, EIPR1, RNF2, CENPL, MED8, DYM, BLOC1S4, FABP5, PES1, LHFPL2, SKIC2, OAF, ELP4, CHAT, TMEM238, PPP2R5C, SLC27A6, UFC1, PCBP3, PDCD2L, GOT2, SUSD1, LRRC45, SHANK1, SMARCE1, TRPM4, RTBDN, PROM1, MCUR1, SBSPON, KCNB2, ATRNL1, DAGLB, FASTKD4, ROBO1, SKOR1, PAX2, PINLYP, TRIM17, TAFA2, MIPOL1, SCN4B, GPT, RNF139, CACNA1A, UBTF, OPN3, PAPSS1, AGPAT4, NALCN, TGOLN2, PRKG1, ALG10B, SNCAIP, FBP2, EXO5, KRAS, PHAF1, COX7A2L, LRP6, DNAH2, NKX2-5, TBX15, VSIR, HTR1B, EARS2, LRRC10B, SVOPL, WDR53, MC5R, HDGFL3, ARSB, DDX10, HAGH, STK39, GRPEL2, VPS28, RNF6, BCAR3, RSPO2, HIVEP2, C12orf43, JMJD6, TTC3, CAGE1, PMEPA1, BDNF, FGF14, GPSM3, GABRA5, ZNF345, PLCB1, SBNO2, IQGAP2, CFAP119, VWA5B2, ZNF207, ARL4A, CCNY, TMEM177, CPSF2, MYEOV, MBOAT2, CCS, CDK19, DPP6, POLR2H, CUL7, TWSG1, CDH13, PTK2, ANKRD42, HSF4, IL19, CCDC28A, AHCYL2, MTFR1, PIAS4, PTPRE, NBEA, FGGY, TMIGD3, APOBEC3F, HMG20B, TAF2, PABPC4L, CPEB3, DIS3L, TOR4A, ACTR3B, CKLF, GRK3, CACHD1, SELENOW, GPX4, SERPINF2, CHORDC1, ZMYND11, FGF10, BICC1, PLSCR4, PLBD1, PITHD1, LCMT2, DUSP4, SIPA1, CERT1, TOX, CDH16
Column: Table_5.xlsx-Up_hypermethilated-only_Blood

Genes (889): SPMIP2, IL7, DST, PADI1, EIF4E3, XRCC1, OCA2, TNFRSF9, EFCAB10, MAST1, MTUS2, FYN, HOXA7, FOSL2, RRP12, GTF3C6, ASCL2, CPD, ENPP1, SPMIP10, ABLIM2, YJEFN3, C1orf87, NCLN, COL6A3, ABLIM3, TSPAN9, PC, GALNT17, IL12A, BRD1, TRIM56, PRPF31, NEU1, ERLIN1, WDFY2, NUS1, NPAS2, BCL11A, ESRRG, CEP76, PRR5L, CUL1, GSE1, TCERG1L, PCNX3, GABBR2, AFF1, ABCC3, BLVRA, FER1L5, CAPN8, PSMB8, EIF3B, CFAP251, CPA5, TATDN2, SEMA6B, SFT2D3, TBCE, MBD1, TRABD2A, TFAM, YPEL5, COL13A1, SPOUT1, RBFOX3, CEP85, NEIL3, ADPGK, SFMBT2, FER1L6, KITLG, LRP6, OSBPL5, SBNO2, LRRN4, HSP90AB1, CAMK2A, OR3A2, ABCG4, CCNG1, KDM4C, PTPN7, SRCIN1, ALG10B, ZC3H7B, DNAH3, CASS4, ISCA1, RPS8, GPR55, DOK7, PDPK1, TM4SF1, FNBP1L, ADAP1, SFRP4, BLM, QTGAL, GRK3, RPL4, ETS1, TMBIM6, ZNF793, ENC1, RGS7BP, PPFIA1, FLT1, TOX2, SORCS2, TRIM55, GJB7, BATF3, TRUB2, TRIM21, SUB1, KRT28, EEIG2, FAM20C, WT1, CLRN3, GRM5, NFATC1, SDC1, KIAA1549L, EPHB3, NXT1, DLGAP3, ESR1, XKR5, IL4I1, GNL1, KHDC3L, ARHGAP24, UPP1, TIMP2, MED8, CCDC102B, FGFR1, ADORA2B, PAX3, GLIS3, STAM, LSR, NID1, NIPAL3, HIVEP3, ATXN1, ENOX1, FBXO32, ADARB2, BCAP29, GALR2, UNC5D, PLEKHA6, TMEM209, GMDS, MIA2, FGF18, NKX2-2, APOL3, KDM2B, C4BPA, LILRA2, RUFY1, RUNX1, TUBGCP3, ZDHHC14, SHFL, LRRC43, SERGEF, JARID2, PPAN, UNC5A, VAV2, RORA, CIAO3, CREB3L3, RNF139, NT5DC2, IPMK, PRNP, CHTOP, CPNE8, NMU, TBC1D7, NSUN5, NEK7, TAP2, ZBTB16, CCKBR, SLC44A5, CES3, SLC67A2, TSPAN15, ZMAT4, ROR1, PCDHB5, DCANP1, GALNT9, DDX43, AXL, TRIP13, TMEM207, DISC1, COLEC11, PRDM15, FMN1, LPXN, SMYD5, TFR2, IL10, SAP25, SLC7A8, SLC6A19, PACS1, NFX1, BRINP3, EAPP, PTPN20, RPL30, C10orf71, PSD, AAK1, C10orf95, S100A2, NCMAP, PBX4, CPNE2, RALGAPA2, PCSK5, AOPEP, TLR1, KLF12, SKAP2, APBA2, FGF10, ABCG8, KCNMA1, OTUB2, MICAL2, MARCO, ALLC, H1-8, TBX15, RARB, NELFA, MVP, PITPNC1, CHL1, GPC1, SCAP, PALM2AKAP2, TLE3, KNDC1, MALL, RGS14, SLC37A4, ADGRD1, ANXA11, TBC1D10A, NYAP1, CNTN2, GGACT, GALNT18, ACSBG2, PNKD, RACK1, SHMT1, DEFB121, FIGNL2, UNG, MYO1C, OSM, FAM53A, GLIPR2, CD82, GNA15, TFIP11, HNRNPA3, DEAF1, INS-IGF2, MRPL54, MOB3A, MMP17, CPNE6, CARM1, TNNT3, CLMN, APTX, KCNA6, TGOLN2, IL16, REX1BD, DENND1A, LRP1B, SLC39A11, EIF4G3, INAVA, CLCN3, GPR152, KCNN4, MCEE, OR13C2, TP53TG3D, OTUD4, AMOTL2, ZBTB20, FZD6, SCLT1, PAIP2, SYN3, LGALS9, CSK, ADCY1, SAG, ST7, RNASEK, NXPE3, PSMB9, ATF6, CUBN, NEK9, FBXL18, IGSF21, CUL7, HLTF, PHACTR3, ANK3, NUP35, MAN1A1, KIDINS220, PRDM12, ANGEL1, SHISA6, SPC24, VMP1, TRPS1, CASP14, BICD2, NUDCD3, ATP7B, PDE4D, RGL2, NRM, PRR23B, PTPN11, MCM10, NKD2, NCALD, RTN4RL1, CSMD2, GPR132, WWOX, DUSP19, NME2, NAA25, CCDC150, FNDC5, KSR1, WDFY4, SRP54, FNTB, PTX4, SMOX, MAD1L1, SNX2, CCNA1, MX1, EHBP1, LRRC56, SSR3, RPS6KA4, VPS53, NRG3, SLC28A1, DNAH10, PLXDC1, KCNAB2, FUT9, PRDM6, ANKIB1, MRPL1, PYCR3, MTURN, DOCK1, ATP6V0A4, HOXC8, SNX29, CHN2, SLC13A1, ZFYVE19, PLCE1, HOXC11, ZNF354A, SAA4, NCAM1, PHB2, KIAA1217, PYCARD, POU2F2, JAG2, COL16A1, CDKN1C, SHISA7, EFCAB6, SLC39A1, IRAK3, SLC16A14, MCTP1, TUBGCP6, HSD17B4, TEAD1, ASAP1, C16orf54, GPR65, FAT3, MGAT5, COX7B2, ANTXR1, APC2, ECHDC1, FBXO48, CLIP4, AHRR, MAP3K5, ME3, TIGD4, CEBPZOS, ULK1, STARD5, TRAPPC9, KMO, CCRL2, SRGAP3, STIM2, ZNF197, TMEM200C, CTNNA3, CDYL, TRIM60, ZNF766, ANAPC10, CASP2, SAMD9, CALHM6, CD300LB, CMC2, CACNA1B, ACSBG1, ZNF709, LUZP1, NFASC, SLC39A4, ABCA2, ERVMER34-1, CSGALNACT1, S1PR4, AJAP1, PEBP4, ARHGAP26, HLA-DPB1, FANCA, SRPRB, CEP57, ZC3H12A, SLC35F3, UMOD, FXYD2, NCOR2, FBRSL1, SBF1, ADAMTS10, EFR3A, SWSAP1, ORC2, G3BP2, SAXO5, GLI3, COLQ, C5orf58, CLDN15, SLC2A14, PRPF40B, PHLDB1, ZNF783, TTC13, GOLGA4, VSX1, GOLGA6L2, CARD9, CCDC7, PCNT, NRROS, MIF4GD, GPATCH2, FRMD1, GABRG3, ACSL1, KCNQ1, NT5DC1, CASR, PEX14, MYO18A, CDH23, SPSB4, PGM2, ADAM28, RNF150, SLC5A10, STMND1, SPRED2, NAALADL2, CASKIN2, CLNS1A, RARRES1, FKBPL, JAM2, TLN1, TNS3, GALNTL6, GET1, IL1R2, TGM2, ZNF573, APOB, ANKRD11, CDCA7L, EBF1, SELP, PIK3C2A, CAMK1D, PLXNA1, SLC38A9, TRIM39, ITGB2, MYH11, HOXC10, LRFN2, CAMK4, GULP1, POLG2, PIEZO2, ATG7, METTL15, ARHGEF25, ANKRD28, PGAP2, LYPD1, SETD7, C20orf96, TRIM26, GPBP1, TMEM63A, MCF2L, TMEM176B, TECTA, ROBO1, COBLL1, HS6ST1, COL25A1, PHACTR4, ALDH3B1, CD4, LAT2, PPFIBP1, GALNT7, SIAH2, PTGIR, PKD1L2, FBXW10B, RAB17, TAF13, PSMC6, PPFIA2, SULT2B1, KANSL1, CHRM4, ACAD8, MATN3, NFYC, PET117, DLG2, TOX, BMAL2, ZBTB12, ZSCAN31, SEC16A, DEDD2, KLF7, CYP4F12, FARS2, NEFM, ABI3BP, DOCK10, PCGF3, ATXN1L, CXCL16, CYP7B1, SLC25A35, KIF16B, OCLN, ATP8B4, PHLPP1, PPP3CC, TACSTD2, EBF3, KEAP1, CDK5RAP3, HOXA9, HHEX, LHFPL3, EMX2, VWA1, SIK3, TAF4, RPS12, THSD7B, ARK2N, DNAH17, CDHR1, PRKCB, SLIT3, FAM168A, TUBA3C, NGF, TUBGCP2, VGLL4, RRBP1, HAUS8, UBE3C, AIP, RPL21, GNAI3, PEX13, MCC, DLG5, ZNF280D, NCOA6, GATC, TTC7B, PGCKA1, AFG2A, RAB28, TBC1D8, OLFML2B, MED10, CYB5D2, ITIH1, MEIOSIN, MED9, CDH4, SPEM2, RHOT2, NEDD1, ANKEF1, SEL1L3, SLC6A2, TBCD, CDC42BPA, APOC2, OSBPL11, FAAH, MICALL2, INTS7, NYAP2, STAT5B, SLC22A23, CDK6, DLG4, KRCC1, DPH1, STOM, ZMYND10, VAC14, DCTN1, PDE3A, SPAG9, SLC25A27, UBAC2, CDK20, PRSS55, CERT1, PRAME, CSMD1, FGFBP3, TMEM39B, ABCC11, TXNRD3, IL17RE, SLC8A3, SERPINB6, TST, FBXO47, CKLF-CMTM1, KCTD19, GATM, RAB31, POU2F3, HIVEP2, CAMKK1, CNTN5, TEX19, SECISBP2L, TOP1MT, POTEH, ZMYM4, FAM163A, FBF1, PCBP2, ZNF365, UNC93A, RSPO2, STRIP1, STK3, MUC16, SDHA, TLE1, NPHP4, FNDC1, HPSE2, NOL4L, NEO1, NRXN3, IKZF2, NALF1, DGKH, CCNB1IP1, ENO1, EEFSEC, FYB1, BACH2, ID2, ZNF646, MYO16, SEC14L1, PIGBOS1, P2RY6, KCTD10, TRPM1, SLC18A1, SLC25A30, ASPRV1, CAV2, SESN3, LIPC, GCNT2, AGRN, CHODL, ATP6V1A, GFOD1, HPCAL1, LTB4R2, SIGLEC12, ALX4, ITGAD, APPL2, ITPRIP, VTI1A, CPQ, CHD3, FKBP1B, SDAD1, LPA, TTC34, NPAS3, SOX1, OLFM4, ETV4, HS3ST2, ADGRV1, LHX8, KATNIP, CSNK1A1, CEACAM7, DYM, UNC5B, GRB10, KCTD17, CLSTN1, QTMAN, OR4C16, SF3A3, FNBP1, VPS52, HAMP, STRN, BLZF1, RPS15, FAM86B2, TANK, AKT2, TRANK1, PTK2, UBE2D1, NEMF, SLC12A7, CFAP46, CDIN1, AKR1B1, SLCO5A1, CASTOR2, RIPK1, COL9A1, DEFA4, MECOM, CMIP, GALNT13, LPIN2, RTCB, STEAP3, AMPH, MYH9, MPDZ, AXIN1, SHANK2, DPH7, PITX2, FLNC, SF3B3, ZFYVE28, MADCAM1, TBX21, SYT3, BPHL, PRDM11, C10orf105, ZNF200, ZMIZ1, HECW1, BSCL2, BLCAP, FOXP1, ROPN1L, PARP4, APP, TYW1B, CILP2, EDEM1, BBS1, GPR18, MMP2, IGF1R, ATM, NDRG1, KCNB2, HAGH, MAN1C1, KATNAL1, MAP7, RAB27A, CCNB2, CREM, EIF3G, DAPL1, EXD3, UQCRC2, ZNF385D, CYBC1, LILRB2, ATP5MG, CNTNAP5, ITSN2, SLC35F6, NRCAM, RYR1, SLC19A1, GFPT2, KCNK10, NABP2, N4BP2, GUCA1B, BAGE, KCNQ2, PALLD, CEBPE, PGBD5, CD226, SBF2, XXYLT1, RNF141, NRG1, DLX5, CBFA2T3, SP9, STRAP, ZCCHC8, VIPR2
Column: Table_5.xlsx-Up_hypermethilated-only_VAT; Table_5.xlsx-Down_hypomethilated-only_VAT

Genes (56): INPP5A, STK4, GP6, FBXL16, PGGHG, ATP13A3, BMPER, PRKG1, PFKP, OPCML, PRKN, HIVEP1, ZNF608, PRDM16, SLC20A2, PWP1, GTF2H1, LARP4B, FARSB, TMCO1, SSBP2, PACS2, KCNH4, EIPR1, PGLYRP2, ESR1, PRCC, MAD1L1, PPP2R5C, ARHGEF10, TUBB3, TDRD5, TRIM27, FARP1, UMODL1, PTPRN2, IDO2, ADAR, TOLLIP, LHFPL2, DIP2C, RAP1GDS1, OR4A16, TMTC1, CROCC, CDKAL1, LEO1, GLYATL1, ANO1, IGSF8, DHX16, FGF1, ZBTB44, ADPRHL1, SDK1, MAGI2
Column: Table_5.xlsx-Down_hypomethilated-Both

Genes (532): ME1, PACRG, HNRNPA2B1, STAG1, ZBTB7A, L3MBTL4, PLK2, DPYD, TRIM33, ZSCAN21, ANKS1A, ADCYAP1, ZFP37, RSF1, LY6K, PTPN21, ZNF44, P2RX4, RANBP17, ADAM22, UBTD2, FBRS, GLT1D1, HNRNPC, DPH2, ANK2, ASIC1, C1orf159, COTL1, IMPACT, FCRL4, TUBA4A, DIS3L, C16orf46, IGHMBP2, FIGNL1, ARID5B, VPS52, ARHGEF7, RLBP1, RERE, SRGAP1, TJAP1, NIM1K, WDR59, SULT1B1, ITPR3, CDK9, DMKN, PHTF2, NADK, PTPN9, RTN1, NINJ2, SMPD4, PNOC, ZFP64, CCDC32, LMTK1, SHOC2, MYOZ1, TLR5, CELSR1, CNIH1, KDM4B, RSPH9, ZFP41, TOMM70, COQ8A, ART3, COPG1, ANKRD11, CSE1L, COX7A2, RSPO3, RTTN, EI24, PKD1L2, CTRC, MCOLN2, MAG, DBNDD2, U2AF2, CRB2, SERINC5, SPATA13, ZNF219, FUZ, RTRAF, ALS2CL, TSPAN3, GPBAR1, NEK4, IFT80, KIFC1, AGFG1, SDHD, KLF13, EXOC4, NALCN, ANKRD22, PDE4B, NOSTRIN, C5orf47, BRMS1, TMEM132D, CRYBG2, SLC38A1, SIX3, UBE2R2, H4C2, ARMC10, TRAF7, UQCRQ, PTGER4, LRRC2, BCAM, ZFAND3, IVL, SDHB, TRIO, TUBGCP6, USP42, CSRP1, ASCL3, KIF26A, XPO5, PKP4, SPPL2B, WBP2, FHIT, STK36, CKLF, MRPL9, TMEM41A, PAIP2, HBS1L, SLC2A4RG, HBD, CACNA2D1, RNF214, BRPF3, STYXL1, DCAF5, PRDM2, DDX19B, COL4A2, WAC, MYT1, LRRFIP1, DAAM1, LIMCH1, PPP6R2, PDHX, GFM2, RFX4, ANKRD26, AHRR, SKIC2, KIF15, ARMH1, INTS11, PPP2R2D, AFAP1L1, CCNL2, PCID2, CLCA1, PCARE, CPA1, GNPTAB, PODXL2, TTBK2, TOP1MT, U2SURP, BSPH1, RNF149, YIPF4, PRRC2C, RPTOR, NPHS2, MLXIPL, MSI2, PRKCZ, LYRM7, CHTF8, CCT5, SERPINF2, MEAK7, NME8, FGGY, ORMDL3, TRAPPC6B, DHX37, MOBP, SFXN1, ATP9B, USH1C, CEP128, FRRS1, AMBRA1, COQ6, CYP2U1, ARMC7, PCDH15, SETD1B, TMIGD1, GCLC, BROX, NAA60, SHF, RBM26, MAGI1, PKNOX2, MASP1, ZNF416, USP4, POU6F2, PTPN14, CLMP, RBL1, METTL18, COMT, AP3D1, KLF11, DHX40, ARHGAP28, CNTN5, NEB, ABR, SLC38A6, ARHGAP22, CEP55, FAM151B, NTM, TGFB1, TCF7L2, FAM81B, HENMT1, SCNN1A, GPR161, KCNMA1, NBL1, ANAPC4, UTS2B, PLK1, TARS1, TNXB, TUBGCP3, SLC4A5, CMYA5, COL4A1, ZNF334, CALHM1, RAD51B, SDCBP2, ATP11A, SLC4A8, GPHN, TCHH, FNDC11, WIZ, TRIM51, SORBS2, GPR160, UBR3, ARHGEF12, ZFYVE9, EML2, ENTPD6, ITPR2, AMOTL1, CACNA1C, RAB1A, CDAN1, SPDL1, TOP2A, RNF182, MRTFB, STK40, SPAG16, CRACDL, GLIPR1, PACSIN2, RAPH1, KCNK18, B3GLCT, NDST1, SNX15, PTCHD3, NSUN6, ZFYVE1, SPRY4, IL15, RSL1D1, NHLRC1, WDR1, SDCCAG8, SYNE2, DLGAP4, RNF19A, ATP2B4, ELL2, PXK, CACNA1G, GASK1A, VWF, CMC2, ABCF1, LYN, DIP2A, PLCD3, AFAP1, MACROD2, RAD17, TAF2, RAC1, RYBP, GRAMD1C, GPX5, GALNT9, IQCK, OCSTAMP, ST8SIA6, ZC3H14, RASSF7, RUNX2, INPP4B, FHOD1, UROC1, FFAR4, ATXN10, TMOD3, ZNF407, PXDNL, PKIG, CEP83, TMIGD3, MYH11, TEX101, ACER2, ATP8B4, PDCD6IP, NISCH, ARHGEF10, C11orf52, PRKACA, JAK3, CRYGN, AARS1, LDLRAD4, ERC2, CNTN6, RPL5, EHMT2, THADA, SNRNP35, PLPP1, SETD1A, SERP2, TBC1D22A, PGGT1B, FOXN3, RASA3, TTN, ROMO1, RELL1, H1-5, HOOK3, CRYGA, NPHP3, C4orf17, AP2A2, MFHAS1, SETD3, EXOC3, COL11A2, SETD5, RAPSN, TGFBR2, MON1A, COA8, C2CD4C, ABI2, AHNAK, LMF1, KLHL29, ZNF718, FLRT2, WDR17, ZNF14, ATP5MJ, RGPD4, CDC16, PPIL3, NDUFA12, BCL6, KDSR, PARPBP, RB1, ITPR1, SSBP4, NDUFB4, LDHB, CAMTA1, ADAMTS18, DNAAF3, TFDP1, CRB1, TNRC6C, PDE8B, MBOAT7, PPIL6, ARHGAP32, PRKRA, PPP1R9A, CETN3, VTI1B, PRKCE, ZNF527, GMCL1, GAL3ST3, CREB5, TOM1L1, IRF2BP1, KIF23, RNF213, FIP1L1, ADAMTS6, UBE2K, SLMAP, STK24, SLCO3A1, PNLDC1, GTF2IRD2, MS4A3, SETDB2, NCOA2, INSR, PHLPP2, CRISP1, C4orf51, RANBP2, MON2, TRPC4AP, CACNA1A, STAU2, LRMDA, KTN1, EXT1, SLC26A4, ZNF418, PHIP, ITLN2, NR2C1, TMEM109, ILK, CFAP97, IMPDH1, MSRA, ECHDC1, MTIF3, MASP2, SNUPN, RTP1, METTL24, ARL6, ANXA11, EPSTI1, SLC1A3, SEBOX, EHHADH, KIF5C, TOMM20, TEN1, KIF17, PCCA, STOX2, CHN2, FDXACB1, EFNA1, SEMA6D, PAWR, CASZ1, DIP2C, FANCC, EXOC2, CELF2, TMEM213, CAMKK2, H2BC1, LINGO3, SLC5A10, STK38L, PIP4K2A, SH3BP2, MC1R, PRORP, MEIG1, ERBB2, HSF5, PLLP, PDZRN3, IPO13, FEM1C, MYO10, MPDZ, UBXN7, IL20RA, CTSC, GALNT14, IL17REL, OR5AK2, PTDSS2, PLEKHA7, MAP4K4, HORMAD1, RAI1, RAI14, ATM, DOC2A, HOOK1, ADCY9, HSPA4, R3HDM2, OPCML, OSER1, PRR23A, HECW1, ACLY, ABCG2, AUNIP, PRICKLE2
Column: Table_5.xlsx-Down_hypomethilated-only_Blood

Paper: PMC6616130
